Paper: PMC4058028
Gene lists read by software from the paper's tables and supplementary files (Rummagene). Names were converted to human gene symbols, whatever the organism studied; row order is not kept.

Column: oncotarget-05-2575-s002.xlsx-160GenesExonArray-Gene_Symbol
Caption: cells relative to their corresponding control cells (stable empty vector-expressing Panc2.5 and Panc3.014 cells) (**Supplemental Table 1**)
Genes (156): PI3, RIGI, PCID2, B3GALT5, PROM1, SCARB1, PPARGC1A, GALNT5, TFPI, APOBEC3C, TCN1, ZDHHC20, INA, NIBAN1, ATP1A3, LIG4, CD69, RWDD1, GBP1, SGPP2, MOB3B, NXT2, GPC4, MET, KIR2DL1, EGR1, GPR52, SLC37A2, SERTAD4, IFI44L, FN1, SP6, H4C4, CXCL5, NOTCH3, S100A9, ERAP2, NID1, RAB3B, ARHGEF28, IGF2, UPK1B, PMAIP1, PIK3C2G, OAS2, LCN2, FOXP1, GBP4, GPX2, EMP1, TRIM29, TRIO, IMPA2, RASA3, FXYD4, RBIS, C6orf15, KRTAP2-4, BIRC3, IFIT1, SAMD9L, STX18, TCEAL8, HLA-B, NEDD9, TUBA3E, KYNU, CST4, UBA7, KATNAL1, IL20RA, VCPKMT, GSDME, CRABP2, THBS1, ITGB7, FHIT, LGMN, SERPINB5, DDIT4, AKR1C2, PHB1, HERC5, GPC6, GCNT1, KRT6A, PLAT, SP110, CYSTM1, SLC37A1, NNT, NDRG4, OBP2B, MMD, H1-5, PSCA, ELAPOR2, DTX3L, KDM1A, TGFB2, RRM2B, SP7, SPRR3, PTGS2, DZIP1, GHRH, EID2, CPED1, LAMA4, FXYD3, MGAT3, LCE1D, KRTCAP3, SPRY1, SLC7A11, DHRS9, RIPK2, COL12A1, MRPL11, SLC6A14, ANTXR1, QPRT, LPCAT2, GCNT3, YTHDF2, AGAP4, MB, FRMD6, SPTB, CCNY, CEACAM5, DECR1, NUAK1, KRTCAP2, VTCN1, PADI1, ATOH7, DCBLD1, MMP7, BMP4, IFIT3, RPL28, EPHA6, AQP3, PLIN5, STRA6, TFF1, KLK6, CCN2, GGACT, FOXRED2, MAFF, MT1H, TMEM156, CYP1B1, GUCA2A
